Gene lists read by software from the paper's tables and supplementary files (Rummagene). Names were converted to human gene symbols, whatever the organism studied; row order is not kept.

Genes (8): BCL2 CCND1 CDK6 KRAS FOXO3 RUNX1 E2F1 ABL1
Column: 43141_2021_Article_138.nxml--Target_gene
Caption: of their putative target genes in the literature. The results are shown in Table **3**  The expected role of the miRNAs in hematopoiesis through their putative target genes (bold miR are validated)E2F1cMybBCL2RUNX1FOXO3CDK6CCND1ABL1KRAS

Paper: PMC8012446
